Paper: PMC3954727
Gene lists read by software from the paper's tables and supplementary files (Rummagene). Names were converted to human gene symbols, whatever the organism studied; row order is not kept.

Column: pone.0091728.s004.xlsx-Dataset_S4-TP53_regulation_targets
Caption: significant differential expression in PA and CT-derived HB, respectively, in comparison with IVV embryos (**Dataset S4**)  Expression data and IPA upstream regulator analysis prediction of differentially expressed (B-H P-value<0.05, FC>2 or <0.5) regulation targets of transcription factor TP53 in PA HB vs. IVV HB and CT HB vs. IVV HB analyses. (XLSX)  Click here for additional data file
Genes (148): HSPD1, MYO6, XPC, GRB2, PARK7, MCM7, CCNB1IP1, LPP, HADHA, PPT1, PTPRA, USP9X, SESN2, NAMPT, PPIC, CYP1A1, VIM, FKBP4, SMAD6, ANXA8, GSN, HMGN2, H2AZ1, SNX5, PSMD12, ANXA6, ECPAS, APOE, TPX2, RPSA, TOB1, NPM1, DSN1, DDR1, FHL2, GLS2, CDK1, NARS1, ACTB, HSPA8, COPB1, SOD2, GPX3, MKI67, PBK, DNAJA2, SRSF3, HADHB, DNMT1, TFDP1, PSEN2, CAND1, FOSL1, CDC20, FYN, MRPL46, CCNA2, RRM1, SCP2, RB1, GAPDH, NID2, RRM2B, PCBP4, PCMT1, HERC5, CP, PRDX3, LGALS3, PHLDA1, UBL3, RALY, KRT8, AEN, GSTP1, NFKBIA, FKBP3, ANXA1, HADH, PDGFA, GSR, CAPNS1, PPARD, MELK, HMGB1, STEAP3, ATAD2, HJURP, PSAP, RRM2, PRIM1, POLR3E, HNRNPA2B1, ACP2, MOS, PERP, TAGLN2, ACADVL, PHLDA3, ALDH9A1, MCL1, TFPI2, CEBPB, NECTIN3, CTSH, CRYAB, GTF2H1, FKBP6, IRF5, PMS2, PDIA6, G6PD, KPNB1, ZFP36L1, IER3, ASXL1, TFAM, CTSK, PACSIN1, KRT18, ANXA2, RPS6KB1, GPX1, CENPF, UNG, ADD3, CD70, MSH2, CALU, AURKA, ASS1, CCNG1, HDAC3, HSP90AA1, ACAA2, RPS27L, SLC2A1, IGFBP7, MTDH, PSMD8, FERMT2, MYBL1, TNFRSF9, GLUL, TDP2, NANOG, SOCS2, IL6

Column: pone.0091728.s004.xlsx-Dataset_S4-PA_HB_vs_IVV_HB_analysis_Transcrition_factor_TP53_IPA_Upstream_Regulator_Analysis_Z-score_4_745_overlap_P-value_0_01
Genes (136): FYN, CDC20, MELK, PTPRA, HADHB, FERMT2, IGFBP7, PSAP, CTSK, CTSH, PDIA6, HNRNPA2B1, ECPAS, TFPI2, FKBP4, CP, MCM7, XPC, IL6, TFDP1, UBL3, NECTIN3, SNX5, HSP90AA1, LPP, NAMPT, MYO6, FKBP6, GPX3, NANOG, ANXA6, TPX2, KPNB1, PSMD12, GLS2, FKBP3, PSEN2, ALDH9A1, CEBPB, CRYAB, HDAC3, ACADVL, DNMT1, RRM2B, DNAJA2, ZFP36L1, HADHA, PBK, SCP2, HSPA8, PARK7, KRT8, TNFRSF9, MYBL1, ANXA8, PACSIN1, NARS1, CCNB1IP1, PHLDA3, MCL1, RRM2, KRT18, RRM1, FHL2, TDP2, GSN, SMAD6, HMGN2, MTDH, GTF2H1, SRSF3, PCMT1, HERC5, HSPD1, POLR3E, VIM, RALY, RPSA, NPM1, PCBP4, CDK1, ASS1, GLUL, MRPL46, HMGB1, HJURP, GRB2, SOCS2, CCNA2, PDGFA, DSN1, AURKA, SOD2, IER3, MOS, NID2, PPARD, ASXL1, CD70, H2AZ1, CENPF, ATAD2, PHLDA1, FOSL1, CALU, RB1, GAPDH, GSTP1, PRDX3, PMS2, ACTB, CAPNS1, APOE, IRF5, USP9X, PERP, ACAA2, NFKBIA, TFAM, GPX1, RPS6KB1, DDR1, MKI67, MSH2, SESN2, HADH, TAGLN2, STEAP3, SLC2A1, ACP2, COPB1, PSMD8, GSR, G6PD, CAND1, PRIM1

Column: pone.0091728.s004.xlsx-Dataset_S4-CT_HB_vs_IVV_HB_analysis_Transcrition_factor_TP53_IPA_Upstream_Regulator_Analysis_Z-score_3_375_overlap_P-value_0_01
Genes (23): TOB1, PHLDA3, PSEN2, ANXA2, PRDX3, ANXA1, MYO6, LGALS3, PPIC, AEN, ADD3, GSTP1, RPS27L, CCNG1, CYP1A1, PERP, CTSK, ANXA8, HSP90AA1, IL6, PPT1, CTSH, UNG

Column: pone.0091728.s001.xlsx-Dataset_S1-Microarray_analysis_PA_HB_vs_IVV_HB
Caption: B-H P-value<0.05 genes in PA- and CT-derived HB, respectively, in comparison with IVV-derived HB (**Dataset S1**)  Expression data of significant differentially expressed (B-H P-value<0.05, FC>2 or <0.5) genes in PA HB vs. IVV HB and CT HB vs. IVV HB analyses. (XLSX)  Click here for additional data file
Genes (1432): GCNT3, PLEK2, UQCRQ, SH3RF2, C10orf90, CAPRIN1, SWT1, PDE12, DOP1A, C15orf40, GSN, OR4A47, PLGRKT, GTSF1L, STAP2, AMH, CLIP1, USP5, RMDN1, KCNMB4, NECTIN3, HADH, CKAP5, GSTA3, CNOT4, FUOM, OR10P1, GCSH, HASPIN, RAB39B, SLC25A37, ZMYND10, NAA50, SIKE1, SOD2, GAPDH, SF3B1, CABIN1, TRMT112, SLC7A9, KCNC1, CROT, SMIM15, PHLDA3, EIF2B3, MRPS18B, RXFP2, HSD11B2, PSMD14, MTCH1, GIMAP7, MAGED1, MIIP, ELOVL1, MTRR, TCP1, CDC45, SUN2, NPM1, HSF2, POLR2I, ATP5PD, PTAR1, PSMC2, NAGK, ATP5F1B, SFT2D1, WBP1, MAGI2, ZNF251, MMD2, CZIB, EIF3G, EVI5, GNE, NUDT4, RBM15B, SLC39A5, ASS1, IGFBP7, SELENOK, HSPA9, COX5A, CUTA, ECHDC2, UBL3, PIP4K2A, POLR1C, GINS1, TOMM20, WASL, ATP5F1E, GAPVD1, EXOSC3, FASTKD4, KMT5C, TRAPPC3, HERC5, OVGP1, BROX, MCUB, YEATS4, LARP7, CLP1, HDAC1, SLITRK1, LYRM1, NAA30, MSGN1, LIAS, APLP2, CMTM6, HSPB6, CDPF1, CREB3L2, AGO1, MRPL47, CAMK2D, CANX, SRRM1, TMEM223, LPP, TRIML2, SLC17A2, AIMP1, ZFP36L1, DLC1, SNAPC2, TMLHE, SAAL1, EEF1D, POLR2B, H1-1, CTBP2, DENND11, RAB37, NSD3, ANAPC10, CTSK, N4BP3, ACSF2, MRPL1, TFB1M, RASEF, GPATCH4, ACBD6, RNF181, ESS2, RALY, OGG1, MPHOSPH10, RTCB, OPLAH, MID2, CEP68, LIG1, CTTNBP2NL, KBTBD6, DENND5B, FAM89A, RPL23A, RNASE12, SRPK1, S100A7, PRR13, RAB34, UBE2L3, MFSD6, CPT1A, DPF2, DNAJC18, SNRNP27, TRMT10C, TBC1D19, GRAMD2B, TCF19, NHP2, EEA1, ATG2A, ELOVL5, PWP2, CDCA3, PTPRA, SRP72, PRR14L, DUSP14, PRRC2C, MRPL38, RANBP9, TBCK, ALG5, SFXN1, ALDH2, RB1, PBK, MAP1A, ACP2, GGT1, RRP15, NUDT14, LAMTOR5, GOLGA4, PPP2R5C, TMEM114, INPP5D, IDH3B, TARDBP, OLR1, MED25, GET4, ANKRD12, RGN, AUP1, XPO4, PPP4R4, EIF3L, ACP1, RSL24D1, IER3, CGN, DAPP1, LDHB, SFT2D2, OR4K1, GPR39, CHCHD4, RPLP1, MAP3K15, TFPI2, KAT7, CHMP4A, TATDN2, POU3F3, CADM1, SNX12, RRP12, HSP90AA1, SCAMP5, NDUFA3, SDHB, PLOD1, GGTA1, ZSWIM8, TESK2, PEF1, SERPINB1, LAMA3, CCDC160, FFAR4, RPL4, ZNF593, CALN1, MRPS24, CUEDC2, TMCC2, C6orf47, NME2, TUSC2, MRFAP1L1, LETM1, OR11H6, RAB11A, CRYAB, BASP1, ZNF511, CD86, DMAC2L, ZFP2, TTLL3, LIPE, PHRF1, GEMIN8, OR51G1, HIBADH, TTN, PDE6C, RMC1, PEX5L, EMC3, C6orf89, PDX1, NARS1, BBLN, KAT5, S100A11, NPLOC4, CTDSPL, MYL6, SLC6A8, S100A14, KIF5B, NMT1, HLA-DRB1, H1-0, VAMP8, MYO6, CLSTN1, TNFRSF9, UBLCP1, UBE2O, ELSPBP1, CDK12, RTF2, GTF2H3, MKNK1, CXCR4, PSEN2, GRAMD2A, DECR2, UBE2K, SEMA4D, UBE2D3, AURKA, SDAD1, SPO11, LAMTOR1, S100A16, BCKDK, SRPX, PNPLA4, CCNA2, MAST3, RPL7, TAGLN, FBXW2, LARP1, CRIPT, POLR2F, ORMDL2, PERP, GTF2H1, SLC25A17, UBE2Q1, TROAP, METAP1, HPDL, CDCA7, PCBP4, CNDP1, CACNA1E, SETD5, RAET1E, DPY30, C1QBP, VPS39, PPARD, ASXL1, FANCE, MANBAL, SDR9C7, RCSD1, RNF5, NTHL1, ACTG2, TMEM126B, NDUFS2, TEX2, NFKBIA, XPC, TMEM126A, CDHR3, CCDC59, ABT1, FKBP3, RAN, TAF9, CLIP2, DNAJC8, HIKESHI, OCLN, OTUD7B, TMBIM1, SIGLEC11, PRPSAP2, TACC1, RPL7L1, THBS3, LPCAT4, NDUFB8, TULP2, DTD2, MOS, USP47, GSS, MIPEP, PLCG1, DNAJA2, C1QL4, HAGH, GOLGA2, CYCS, ACTR2, RAB5IF, NSUN2, COQ4, RYBP, TAF11, PKDCC, RPL22, CAND1, NAB2, HOXD8, ESF1, GTF3C1, PA2G4, DNAJB11, CLN8, MRE11, FER, MED1, SLC30A5, EIF1, TMEM86B, EWSR1, CAPN5, SRSF7, RGS2, RCHY1, MFF, HSPD1, CACYBP, POU2F1, WIPF1, COX15, FANCF, LAMTOR3, PTPRK, ATP13A2, POLR2C, RHOV, GPX3, FTSJ3, PRDX1, ARPP19, PRKAR1B, STARD10, GLYR1, PIGV, KRT8, ADAMDEC1, USP28, ARHGEF16, TRIP4, EIF1AX, RPS28, EIF4E, RTP1, ULK1, ARHGAP12, DDX1, SLC26A6, METTL13, H3C14, GPR68, ENSA, MICOS13, TMEM254, CSDE1, SPATA7, TMEM86A, CNPY2, ZFYVE1, ZNF410, HSPA8, LHFPL2, MRPS11, NUMA1, COMMD3, IL17REL, CCNI, TMEM170A, MRPL30, CERCAM, TFAM, RBM47, GNB1L, CHMP2B, CCR1, DDHD1, GPX1, MRPS18C, NMNAT2, ZAR1, NOTO, UFD1, HOOK2, EEF2K, MTDH, DCPS, GLUL, UTP20, PMM2, PRDX3, SLC36A2, GATAD2B, SUPT4H1, EEF2, BAG2, MRPS6, DDX24, MRPL42, GPR153, RAP1B, MCM7, NDUFAB1, URM1, NEK1, BUB3, ATAD2, CAPNS1, PHF1, CPTP, DUSP15, TACSTD2, HCST, ZP3, IDH3A, SH3GLB2, PTPMT1, NIP7, APOE, TMPRSS2, OR51D1, RABL6, NKRF, TUBG1, DPPA5, TMEM174, PRR15, GLRX3, MTMR4, CD9, SMARCE1, ADAM8, TPM3, HAS1, USP39, MSX2, MFSD8, OXCT1, OR2K2, KCMF1, ISCA1, RAB35, XRN2, DDX39A, PTBP1, PMEL, RAB14, PIGO, MTMR14, RCC2, SLC26A11, ATP5PO, ATG9A, OR4C6, LYRM7, NAPA, SPR, MIB2, RPS20, PDGFRL, PACSIN1, OOEP, NRXN2, KLHL20, PDIA6, PPP1R8, AQP11, ATP6AP2, UBP1, MACROD1, EIF3H, ENTPD5, CCL22, GCLM, PSMB5, LSG1, OR2AT4, HAVCR1, JAG1, FAM162A, LONP1, GDF9, MIMS1, CSNK2B, USP3, DUSP26, AKR1C1, SNX9, LAMP1, CAMK2G, RPS6KB1, GTPBP4, RPS12, YBX3, DHDDS, C11orf58, MORN2, KCNA3, WDR43, RPS3A, CAPZA2, H3-3B, LRP2, LYAR, MSI1, CEBPB, MTURN, OSR1, SLC25A33, WFDC3, SERAC1, KRAS, UGT1A3, DCTPP1, CPPED1, TUBB2A, IWS1, RIOK3, PITPNB, ACAA2, SERF2, MIPOL1, RAB6B, NUP50, LIMD1, THBS4, LTO1, TCEAL8, HNRNPR, GOSR1, ATAD1, PPP1R12A, CPLANE1, EIF2S2, RPS6, PCMT1, NANOG, SLC5A9, KLF7, SMCO4, PSME4, SH3KBP1, RNASEH2C, PRRG2, FAM174A, MARVELD2, MAGEB4, CNTN4, ZMYM5, UBALD2, LSR, CCT2, MRPS28, RPL12, NCF2, CD164, VAPB, MCCC1, SDF2L1, NCOA7, RNF138, POLR3C, PMS2, KIF18B, TAS1R3, FTL, PTGES3, MXD1, NIT2, IL1R2, H2AC21, VAMP5, G6PD, PRMT3, TMEM167A, ANKRD29, PARP1, DIS3L, CYP2J2, MTFP1, ANAPC2, ADSL, CDK1, RPS25, OR52J3, HMBS, HBP1, IHH, PADI3, CDC23, GIGYF1, NANP, GCA, CHST11, ATP5MC3, POLR3D, GINS3, ACER3, NEU1, PNN, ADAT2, MYL12A, FXYD4, ABRACL, HMGB1, ABHD17C, SUPT3H, NRIP2, KIAA0753, EML4, CCT4, POGLUT1, RER1, GRK5, SOCS2, TPM1, DNAJB12, LRCH4, PBX2, PTTG1IP, NDUFC1, RRM2B, GATA2, TTYH3, CFD, TTBK2, RPL35A, WWTR1, CTPS1, INTS7, RAB13, SSR4, ATP2A2, GSTP1, SRSF3, RAD23B, RIDA, BUD13, FZD7, KPNA7, GPAA1, COPE, ATP6V1G2, MYO5C, PSMD6, AS3MT, EPB42, PARP12, NDUFS1, STEAP3, PRICKLE2, RWDD1, RCCD1, PHYHIPL, FKBP4, COPS5, CD24, HJURP, PPIA, BTBD10, SUGCT, RGL2, RPS29, VPS26B, HOXB7, PRKAA2, SORL1, WAC, HADHA, TPM4, GRID1, CEP152, DYNC2I1, TSC22D1, MEP1B, CAV2, TBC1D20, EIF4A3, MTCL3, B4GALT5, FGFR1, VRTN, PBX1, ATG13, ESRP1, HNRNPA1, OR4C16, TIMM17B, RPS17, SPATA46, CDC20, STXBP5, BCAS4, OS9, IFT57, UTP14A, CSNK1A1, SRSF11, AFTPH, PARP4, IMMT, ZNF547, ACSL6, DNAJC19, NDUFA5, PLA2G6, GSTA5, SLC25A3, RPL30, YTHDC2, GHITM, SLC25A53, TSPAN1, PAPOLA, LRWD1, ARFGEF1, SPATA25, UBA6, NFIB, SLC2A1, PPIF, PNO1, CTSH, SNX5, MRPS17, OR8K5, OR6C68, RPL27, DDX42, ITGB6, NPR2, UQCRH, PEPD, NID2, COQ3, TPO, TMEM98, CCDC167, SACM1L, STK16, ZFR, OR5C1, DONSON, FYN, MYL7, IFRD1, MTX1, RBM33, SNX18, R3HCC1L, SPCS3, MAF1, SLC25A12, SLC38A9, IMP3, APOD, XPO7, DRAM2, INTS8, USF2, ECHDC1, ALG2, MBNL3, RNPS1, SUCO, ZC3H6, TYW5, ZNF207, NOC4L, CCNH, PRMT7, CHD8, CRB3, AKIRIN1, RLIM, DDO, SLAMF9, ANKS1B, SMARCAD1, HEATR1, TOMM20L, MRTO4, PELI3, FOLR1, UBR1, NLRP4, APOO, CCL5, ANP32B, CEBPZ, ZDHHC12, VPS37A, RBM4B, TPST2, FKBP11, TMEM178A, EIF2S1, UBR3, EIF1AY, SIRPB2, ERP44, EIF4ENIF1, FHL2, TBC1D9B, C2orf68, COPS8, ATP6V0A4, POLR3E, H2AC13, BET1L, HNRNPA2B1, RAB10, SLC7A8, TRIL, DKC1, CAPG, CALU, MAPK6, CBL, MAEL, PCGF5, CCDC3, NDN, TCF3, ZDHHC16, TRAPPC5, UBE2D2, LAPTM4A, USP4, CENPF, UBE3A, AKAP8L, RNF215, M6PR, ATP5F1A, BFAR, RARS1, PRPS1, PSMD11, ALG14, NDUFA2, SESN2, MYO9B, UQCRC1, RTL8C, MTRES1, ACOT13, IMPDH2, LMBRD1, RPL8, PHF8, RAD51C, TARBP2, VIM, BRD2, AMT, FCHO1, TMEM109, NEFM, ABCA5, OR8B4, UBE2L6, FANCM, EAPP, METAP2, HNRNPAB, PDZK1, NLRP9, CITED1, CC2D1B, PRSS55, TTLL12, CP, SLC13A5, ACP6, PRTFDC1, LPIN2, TRIM77, HSPE1, PKP2, AHCYL1, SNRPA1, MPP3, ART3, DGCR8, SLC29A3, SYT14, EEF1G, KPNB1, MBD3L3, MRPS35, CSTF3, MYO5A, TMED9, H1-8, SORD, CHORDC1, ARFGEF3, MKRN1, GABRR1, CUL3, HSD17B7, TAGLN2, MARS2, JTB, PARK7, PSMB4, PPA1, LRP6, RHNO1, ACADSB, HIBCH, SERBP1, ELOC, QRSL1, TMED10, DYNC2LI1, EIF3A, HDAC3, OSTC, DRC8, STK25, SUCLA2, PLA2G12A, FCHSD1, GLS2, CRIPTO3, GCN1, RAB27A, TIRAP, RABEP2, MRPL13, PCBD1, NDUFA9, PTK2B, ALX4, AQP3, CCNB1IP1, SLC15A4, RNF130, B4GALT3, GSR, DAD1, MIF, SRXN1, AIF1, PEX16, HEY2, USP2, CLK1, MIOS, WDR44, CTH, CCDC90B, PNPLA2, MCCC2, SPX, ACTB, UQCR10, NAA15, ARPC3, LAMA1, WDR17, NPEPL1, ARMC10, C2orf42, RNF170, SERP2, AGPS, DFFA, SMARCA2, OOSP2, ARCN1, POU1F1, MAPT, DPCD, MRPL53, GMPR2, HES1, ADAT3, ADH4, PTPN23, BCORL1, ACYP1, EXD2, SH3GL2, PREPL, DTNB, PRAP1, KCNQ3, AKR1C4, DNAJC15, RASA2, TEKT2, AIF1L, HDAC10, NDUFS4, DMAC2, SLC66A1, EBF4, SRSF6, NKTR, OCIAD1, ZCCHC17, TXNDC5, CDV3, STIM1, NDUFB9, SSH2, FKBPL, N4BP2L2, H2AC8, MRC1, H2AZ1, C1orf52, TRIOBP, THUMPD2, LONRF2, NDUFV2, TAF1D, CCSER1, CELA1, CYB5D1, CCDC190, EIF3B, TXNRD1, ZNF326, MAGEA10, TRIM36, NEK9, ITSN1, KLC2, YWHAQ, CATSPER2, APOB, SNN, CCDC51, ORC4, TRAPPC6B, MFSD1, PLEKHH3, TPX2, KCNH4, MBD3, FCF1, TAT, NOLC1, PCDHGA7, NUP54, NUCLEOLIN, PSMD12, IRAK2, KRT18, PPP1R1B, POMP, FOXN3, GABPA, KCTD3, CHAF1A, NAA25, RPL38, YIF1A, METTL21A, ABCB6, EIF2AK4, YIPF7, MRPL44, ANXA6, ANKS3, PIP5K1C, PLS3, TG, FYB1, KCTD21, OR7A17, CALM2, CD151, AARS1, BCCIP, MRPL20, SENP6, WDFY3, PPWD1, ERGIC1, CHMP6, MRPL36, SEC22A, HYPK, NUF2, ETF1, ZNF789, ADIRF, VPS26A, TMC5, RAB3IP, RNF25, TIMCC, RPL19, COPB1, RRM2, MELK, MRRF, NDUFA8, SNX7, IGSF9, METTL8, HNRNPH3, MORF4L1, RFWD3, STRADB, ALDH9A1, RPS15A, GK, SART3, KYAT1, SNRPC, TIMM10B, ECPAS, NDUFA10, EDC4, HIC2, USP27X, LNX2, MRPL39, DDR1, MRPS16, PRDM5, TAPBPL, TRNT1, FH, FAM124A, TMBIM4, FLRT3, SLC10A1, EIF1AD, LSM11, CNOT2, NACA, TRIM27, NAMPT, TRIB1, REC114, ADGRL3, DDX39B, TMEM208, HIRA, UNC45A, PLAA, SLC28A3, C18orf32, CAST, HNRNPDL, MCL1, H2AC6, GFPT1, LHFPL7, INAFM1, TPT1, MRPL52, CMSS1, PPIL3, PSAP, TMX1, MRPL58, MAB21L1, DNMT1, AGFG1, SAFB, NEBL, CCT7, PEBP1, HMGN2, RPL21, SCP2, RPL18A, RNF14, AKT2, CD70, SPOUT1, ZCCHC7, TFDP1, CACTIN, SLC26A4, POPDC3, MRPS25, LSM14B, SLC25A40, FERMT2, PHLDA1, UBOX5, NFIX, TLE4, TMEM128, TDP2, RCBTB2, CRIM1, TMC7, ACADVL, NDUFAF6, SPIRE1, P2RX4, RNF149, TRIM45, RNASEK, G2E3, MKI67, KCNIP2, AMMECR1L, MYBL1, INPP4A, FIGLA, RPL31, MRPL46, ACCSL, HNRNPD, OSBPL1A, EIF4G2, MYL6B, GSTO1, ASAP3, MGA, SLC25A4, OTUB1, ATP2B1, PATL1, TUSC3, SRSF8, NOS1AP, ARHGAP23, CHODL, ATF6B, KIF21B, ARHGAP19, CCT6A, CACNG8, OR4F21, YWHAE, MSH2, CCDC39, IRF5, STX17, MTFR2, BCS1L, ZP4, HMGN1, COMTD1, NDUFB1, CNOT1, TXNIP, PTPRS, RHOQ, PAPSS2, GPS2, EIF3I, GRIN2C, NAA20, HIGD1A, RPL10A, PLAAT3, KIRREL1, EHD4, MAN2B1, WEE2, DIP2B, INSYN2B, GASK1A, HADHB, ACADM, FOSL1, CCNJL, NPM2, DCAF8, TCL1B, ARL1, MRPL9, LMNA, MTMR7, XBP1, CDK16, DMTN, PSMD8, MRPL51, UBA5, SAR1A, DCP1B, RIMS2, NEFH, H2AC25, ANXA8, USP9X, PDSS1, C6orf52, F2, PLRG1, PHACTR3, HNRNPA0, MRPL40, IL6, CCDC74B, CYB5R1, TMEM165, ZNF165, SNUPN, MICU1, SMAD6, TENT5C, RRM1, TUBA1A, PDGFA, KTI12, PAK6, SNRNP200, PRIM1, GRB2, FKBP6, KRTAP17-1, HNRNPH1, PAX6, RPSA, MAPKAPK2, AXL, IL12A, DSN1, HNRNPM, TXNL4A, PSMA3, LRPAP1, FASTKD3, DZIP1, HEXIM1

Column: pone.0091728.s001.xlsx-Dataset_S1-Microarray_analysis_CT_HB_vs_IVV_HB
Genes (101): TMLHE, LDHD, PERP, MLLT3, LGALS3, PSMA3, PA2G4, FKBP1B, VAMP8, KLF10, NSUN2, PXK, KBTBD6, ANXA2, ZCCHC17, RAD23B, CCNG1, HSP90AA1, DFFA, RIOK3, TGIF1, CFAP206, FTL, CTSK, PPT1, RPLP1, CTDSPL, TRIL, SNX33, RPS27L, EPB41L4A, CYP1A1, KDELR1, HAPLN3, IGBP1, PSEN2, YWHAE, GCNT3, STOM, CXCL16, INPP5D, TUSC2, TPM4, GM2A, RPL26, LYRM1, SH3BP1, AEN, CRIPTO3, ARHGEF7, OR51F2, IL6, CCDC50, TXNIP, AIF1, GNAS, ITM2B, ULK1, SQSTM1, SNUPN, PREPL, DPM3, ADD3, RTL8C, GSTP1, OCIAD1, ANXA1, TMEM254, ECHDC1, P2RX4, TRAPPC5, NAA11, ABCE1, GABARAP, MORN2, PDX1, MCCC2, MAP1LC3B, GPR143, UNG, HEBP2, NCKAP1, CD86, MYO6, ANXA8, PHLDA3, TOB1, BTBD18, LAMA1, ARG1, GSS, PCYOX1, HPDL, PLAAT3, SLC6A8, PRDX3, PPIC, CTSH, TSPAN1, RENBP, NOP10

Column: pone.0091728.s005.xlsx-Dataset_S5-Microarray_analysis_IVV_HB_vs_IVV_XB
Caption: P-value<0.05 of 3 and 31 genes were observed in PA and IVV-derived embryos, respectively (**Dataset S5**)  Expression data of genes that differentially expressed (FC > 2 or <0.5, B-H P-value<0.05) during the blastocyst hatching process in PA and IVV-derived embryos. (XLSX)  Click here for additional data file
Genes (29): STS, STOM, ACP6, GAPDH, GNPDA1, SLC41A1, B4GALT5, PCYOX1, ATP6V0D2, CA2, MAP1LC3B, ATP5MC1, SPTSSA, SLC66A3, DPP4, PAQR8, CLDN4, LGMN, ABCG2, IL6, NPC1, SFT2D2, MKNK1, EEF1A2, APOE, ETNPPL, SPIC, HSP90AA1, SRP14

Column: pone.0091728.s003.xlsx-Dataset_S3-Upstream_Regulator
Caption: activated (or inhibited) in PA and CT-derived HB, respectively, in comparison with IVV HB (**Dataset S3**)  IPA upstream regulator analysis result of transcription factors that predicted to be significantly activated or inhibited (overlap P-value<0.01, IPA Activation z-score >2 or <−2) in PA HB vs. IVV HB and CT HB vs. IVV HB analyses. (XLSX)  Click here for additional data file
Genes (5): MYC, TP53, PPARGC1A, NOBOX, MYCN
